Paper: PMC11889666
Source: Rummagene, which extracts columns of genes from supplementary tables. Genes are given as human symbols even where the study used another organism, and not in the table's order.

Column: mmc1.pdf-5-Unnamed_0
Genes (6): HLA-G CD8A PTPRC NCAM1 CD4 CD14
